Paper: PMC12520927
Gene lists read by software from the paper's tables and supplementary files (Rummagene). Names were converted to human gene symbols, whatever the organism studied; row order is not kept.

Column: fvets-12-1621738.nxml-Table_1-Gene
Genes (9): CAT CYP11A1 CYP19A1 FTH1 GPX4 HSD17B4 IL6 SOD2 STAR
